Paper: PMC11493682
Gene lists read by software from the paper's tables and supplementary files (Rummagene). Names were converted to human gene symbols, whatever the organism studied; row order is not kept.

Column: NIHMS2028741-supplement-3.xlsx-NHP-NHP_Neutrophil-1
Genes (238): SLAMF7, UBTF, APOE, TMSB10, BHLHE40, AHNAK, RNF19B, OLR1, RPL23, EPX, S100A9, CPVL, SYNE1, FN1, PECAM1, ETS2, PDE4B, G0S2, TNFAIP3, SUCNR1, RPS16, RPL11, SLC44A2, CFLAR, COTL1, TRAF1, RPS8, ACTG1, AKT1, EIF4G2, GBP2, AKR1A1, SMCHD1, RPS23, TMSB4X, TENT5C, PRDX1, SRI, SOD2, UNC13D, SURF1, ALOX15, RPL10, RPL18A, ERO1A, JAML, WTAP, N4BP1, SLMAP, HK3, BIRC3, OPTN, RPS3, CCR3, C1QA, RBM39, SEMA4A, CTSB, CD14, PLK2, CORO1A, IL1B, GPNMB, CD69, S100A10, RPS10, KIF13B, SQSTM1, CST3, RHBDF2, TKT, RPS14, EHD1, CNDP2, EGR1, TYROBP, TNFAIP2, C5AR1, IDO1, DUSP2, RBM42, SDCBP, AGPAT3, RPL4, DYNLL1, ATP13A3, VIM, MARCKS, RPL10A, SELL, PIK3AP1, GNA15, PSMC5, SELPLG, SMAP2, LYZ, GMFG, TRERF1, CFD, RPL13, PSTPIP2, MYL6, CD74, EEF1B2, RNASET2, IFNGR2, CD52, RPL9, PIM3, PPP4R3B, SWAP70, LAT2, ICAM1, GPX1, RPL13A, PALLD, PPP1R15A, TNIP1, PEBP1, ADAMDEC1, CCL3, RILPL2, ANXA1, CD68, UBALD2, PFN1, ZNF281, BAZ1A, CD83, GCNT1, RPL35, JUND, IER3, TNFRSF1A, SLC25A28, NFKBIA, RAB7A, RGS2, SORL1, GPX4, HMGCS1, SLC43A3, ATP5F1A, POLE4, APOC1, ITGB7, KRTCAP2, PYGL, CLEC4E, MAP4K4, CLEC6A, RASSF2, VAMP8, CHP1, LGMN, RAB20, CAMK1, PLAAT4, RPS21, ARHGDIB, IFI27, FAS, STK17A, CD274, NMI, LCP2, FYTTD1, TNFAIP6, XPO6, GAPT, RGS1, PLEKHA2, RNF149, CCRL2, RPL30, GADD45B, RPIA, RPS5, ARPC2, DHX58, CALHM6, NUPR1, NPC2, PLAU, BTG1, PNRC1, LIPA, RPS19, VCL, CAPG, ADGRG5, AOAH, UBA52, PPIB, IL1RN, IL1A, IFI30, PLK3, PLBD1, BTG2, CXCL8, GPR183, ZMYND11, RPLP0, ATP6V1C1, EMB, MRC1, TNF, PLAC8, DRAM1, ADORA2A, C1QB, RPL3, VMO1, RPL27, PCM1, SEC14L1, SUN2, RPS7, ANXA2, DNAJC3, GPR84, MNDA, TMEM248, TPT1, RACK1, NEURL3, BID, NBN, ENSA, PLEK, TUT7, CD82, AGK, F5, FFAR3, FMNL1, EAF1
